Gene lists read by software from the paper's tables and supplementary files (Rummagene). Names were converted to human gene symbols, whatever the organism studied; row order is not kept.

Genes (18): GATA2, FOXC2, SOX9, EFEMP1, THBD, COL1A2, MMP9, NFATC2, COL2A1, STIM2, MTHFR, PPP3R1, EBF1, HFE, CASZ1, KCNH8, PIEZO1, GJC2
Column: jcm-10-03239.nxml--Gene
Caption: The main genes involved in the various pathophysiological mechanisms of CVD are summarized in **Table 2**  Principal causal genes associated to CVD. ECM = Extracellular matrix, VV = Varicose veinsKCNH8EFEMP1MMP-9TIMP-2CASZ1PIEZO1PPP3R1EBF1GATA2NFATC2FOXC2GJC2STIM2HFESOX9COL2A1COL1A2THBDMTHFR

Paper: PMC8348673
